Source: Rummagene, which extracts columns of genes from supplementary tables. Genes are given as human symbols even where the study used another organism, and not in the table's order.

Genes (13): APOL2, CDC42SE2, CTH, CTTNBP2, HLA-A, HLA-DRB5, MBOAT2, MICB, NAPSA, NXN, RCSD1, RWDD1, TMEM177
Column: ddx164.nxml--Gene
Caption: running a methylome-wide association study (MWAS) in ALSPAC. The results are presented in Figure **3**  Association of CpG methylation and maternal FUT2 rs1047781:A > T genotype (n = 641)APOL2RCSD1HLA-ACDC42SE2HLA-DRB5GHRLOSNCRNA00171TMEM177ELP2PCTHNAPSACTTNBP2RWDD1MBOAT2NXNMICB

Paper: PMC5703349
